Paper: PMC7222524
Gene lists read by software from the paper's tables and supplementary files (Rummagene). Names were converted to human gene symbols, whatever the organism studied; row order is not kept.

Column: 13071_2020_Article_4115.nxml--Sample_ID
Caption: sequences. All worms had SSU HVR IV haplotype A (nomenclature as proposed by [16, **2**)  Cox1, SSU HVR-I and HVR-IV haplotypes of S. stercoralis from northern and western ThailandI + AS9S10S12S13S14S16S17S19S20S21S22S23S24S25S27S28
Genes (11): RPS13, RPS16, RPS17, RPS19, RPS20, RPS21, RPS23, RPS24, RPS25, RPS27, RPS28
